Paper: PMC11096126
Source: Rummagene, which extracts columns of genes from supplementary tables. Genes are given as human symbols even where the study used another organism, and not in the table's order.

Column: 41588_2024_1710_MOESM3_ESM.xlsx-Table_S1-Supplementary_Table_1_list_of_599_monoallelic_DDG2P_genes_downloaded_27_November_2020
Genes (596): ABCC9 ABL1 ACAN ACTB ACTG1 ACVR1 ADAR ADCY5 ADNP AFF3 AFF4 AGO1 AHDC1 ALDH18A1 ALX4 ANKH ANKRD11 ANKRD26 AP2M1 AP2S1 ARCN1 ARF1 ARHGAP31 ARHGAP35 ARID1A ARID1B ARID2 ASH1L ASXL1 ASXL2 ASXL3 ATAD3A ATN1 ATP1A1 ATP1A2 ATP6V0A1 ATP6V1B2 AUTS2 BCL11A BCL11B BFSP2 BHLHA9 BICD2 BMP2 BMP4 BNC2 BPTF BRAF BRD4 BRPF1 BRSK2 CACNA1A CACNA1C CACNA1D CACNA1E CACNA1G CAMK2A CAMK2B CAMTA1 CBL CCDC78 CCND2 CD96 CDH2 CDK13 CDK8 CDON CERT1 CFC1 CHAMP1 CHD1 CHD2 CHD3 CHD4 CHD7 CHD8 CHRNA4 CHRNB2 CIC CLTC CNOT1 CNOT3 COG4 COL10A1 COL11A1 COL11A2 COL1A1 COL2A1 COL4A3 COL6A1 COL9A1 COL9A2 COL9A3 COMP CREBBP CRELD1 CRX CRYAA CRYBA1 CRYBA4 CRYBB1 CRYBB2 CRYGC CRYGD CSNK2A1 CSNK2B CTBP1 CTCF CTNNB1 CTNND1 CTNND2 CUL3 CUX2 DDX23 DDX6 DEAF1 DEPDC5 DHDDS DHX30 DLG4 DLL4 DMPK DNM1 DNM1L DNMT3A DPF2 DPYSL5 DSPP DSTYK DVL1 DVL3 DYNC1H1 DYRK1A EBF3 EDAR EDN1 EDNRA EDNRB EED EEF1A2 EEF2 EFTUD2 EHMT1 EIF5A ELN EP300 ERF EXT1 EXT2 EYA1 EZH2 FAM111A FBN1 FBN2 FBXO11 FBXW11 FBXW7 FGF10 FGF12 FGF14 FGF9 FGFR1 FGFR2 FGFR3 FLNB FLT4 FN1 FOXC1 FOXC2 FOXE3 FOXF1 FOXG1 FOXJ1 FOXL2 FOXP1 FOXP2 FTL FZD5 GABBR2 GABRA1 GABRB2 GABRB3 GABRG2 GATA2 GATA3 GATA4 GATA6 GATAD2B GCH1 GDF5 GDF6 GFAP GIGYF1 GJA1 GJA3 GJA8 GJC2 GLI2 GLI3 GLMN GLUD1 GMNN GNAI1 GNAI3 GNAO1 GNAS GNB1 GNB2 GREB1L GRHL3 GRIA2 GRIN1 GRIN2A GRIN2B GRIN2D GUCY2C H1-4 H2AC6 H4C3 HCN1 HDAC4 HECW2 HESX1 HIVEP2 HK1 HNF1B HNF4A HNRNPD HNRNPH1 HNRNPK HNRNPR HNRNPU HOXA13 HOXD13 HPD HRAS HSF4 IFIH1 IFITM5 IGF1R IHH IRF2BPL IRF6 ITPR1 JAG1 KANSL1 KAT6A KAT6B KBTBD13 KCNA2 KCNB1 KCNC1 KCNC3 KCND3 KCNH1 KCNJ11 KCNJ6 KCNJ8 KCNK3 KCNK4 KCNN3 KCNQ2 KCNQ3 KCNQ5 KCNT1 KCTD1 KDM1A KDM3B KDM5B KDM6B KIDINS220 KIF11 KIF1A KIF22 KIF2A KIF5C KLF1 KMT2A KMT2B KMT2C KMT2D KMT2E KMT5B KRAS KRT74 LEMD2 LEMD3 LHX4 LMX1B LRP5 LZTR1 MAB21L2 MACF1 MAF MAFB MAP2K1 MAP2K2 MAP3K1 MAP3K7 MAPK8IP3 MAST1 MATN3 MBD5 MECOM MED13 MED13L MEF2C MEIS2 MIB1 MITF MMP13 MN1 MNX1 MSL2 MSX1 MSX2 MTOR MYCN MYH3 MYH9 MYRF MYT1L NAA15 NACC1 NALCN NBEA NDNF NEDD4L NF1 NFIA NFIB NFIX NIPBL NKX2-1 NKX2-5 NODAL NOG NOTCH1 NOTCH2 NOVA2 NPM1 NR2F1 NR2F2 NR4A2 NRAS NRXN1 NRXN2 NSD1 NSD2 NTRK2 NUS1 ODC1 OTX2 P4HB PACS1 PACS2 PAFAH1B1 PAK1 PAX2 PAX3 PAX6 PAX8 PAX9 PBX1 PCBP2 PCGF2 PDE10A PDE4D PDGFRB PHACTR1 PHF12 PHF21A PHIP PHOX2B PIEZO2 PIGU PIK3R1 PIK3R2 PITX1 PITX2 PITX3 PLCB4 POGZ POLR1A POLR1D POLR2A POU3F3 PPM1D PPP1CB PPP1R12A PPP2CA PPP2R1A PPP2R5D PPP3CA PRKAR1A PRKD1 PRPF8 PRR12 PRRT2 PSMC5 PTCH1 PTDSS1 PTEN PTH1R PTHLH PTPN11 PUF60 PURA QRICH1 RAB11A RAB11B RAB14 RAC1 RAC3 RAD21 RAF1 RAI1 RARB RBPJ RERE RHOBTB2 RIT1 RNF13 ROBO4 ROR2 RORA RPL11 RPS19 RPS23 RPS26 RRAS RRAS2 RUNX2 SALL1 SALL4 SAMD9 SATB1 SATB2 SCAF4 SCN11A SCN1A SCN1B SCN2A SCN3A SCN4A SCN8A SET SETBP1 SETD1A SETD1B SETD2 SETD5 SF3B4 SHANK1 SHANK2 SHANK3 SHH SHOC2 SHROOM3 SIK1 SIM1 SIN3A SIX1 SIX3 SIX5 SKI SLC1A2 SLC25A24 SLC25A4 SLC2A1 SLC6A1 SMAD3 SMAD4 SMARCA2 SMARCA4 SMARCB1 SMARCC2 SMARCD1 SMARCE1 SMC3 SNAP25 SNRPB SNRPE SON SOS1 SOX10 SOX11 SOX17 SOX2 SOX4 SOX5 SOX6 SOX9 SPAST SPECC1L SPEN SPRED1 SPTAN1 SPTBN1 SPTBN2 SRCAP SRP54 SRRM2 SRSF1 STAG1 STX1B STXBP1 SUZ12 SYNCRIP SYNGAP1 SYT1 TAB2 TAOK1 TBL1XR1 TBR1 TBX1 TBX18 TBX20 TBX3 TBX4 TBX5 TCF12 TCF20 TCF4 TCF7L2 TCOF1 TEK TET3 TFAP2A TFAP2B TGFB1 TGFB3 TGFBR1 TGFBR2 TGIF1 THRA TINF2 TLK2 TMEM63A TNRC6B TP63 TPM2 TRAF7 TRIM8 TRIO TRIP12 TRPM3 TRPS1 TRPV3 TRPV4 TRRAP TSC1 TSC2 TSHR TUBA1A TUBB TUBB2A TUBB2B TUBB3 TUBB4A TUBG1 TWIST1 TWIST2 U2AF2 UBTF UPF1 USP7 VAMP2 VCP WAC WASF1 WDFY3 WDR11 WDR26 WDR37 WNT4 WNT5A WT1 YAP1 YWHAG YY1 ZBTB18 ZBTB20 ZEB2 ZFHX3 ZFHX4 ZIC1 ZIC2 ZMIZ1 ZMYM2 ZMYND11 ZNF148 ZNF292 ZNF462 ZNF750 ZSWIM6
